Paper: PMC12135593
Gene lists read by software from the paper's tables and supplementary files (Rummagene). Names were converted to human gene symbols, whatever the organism studied; row order is not kept.

Column: 12935_2025_3838_MOESM10_ESM.csv--Unnamed_0; 12935_2025_3838_MOESM10_ESM.csv--gene
Genes (351): AAK1 ABHD17A ACBD3 ADAP2 AGRN AGT AKR7A2 AKT1 AKT3 ANTKMT AOC3 APCDD1 APOE ARHGAP42 ARID1B ASAP2 ATF3 ATP1A2 ATP5F1D BATF3 BCL7C BOD1L1 BOLA2B BRD7 BRI3 BTG2 C1QBP CACNA1C CADM1 CAMK2N1 CAPNS1 CCDC102B CCL2 CCL4 CCN2 CCR10 CCT5 CD248 CD81 CDC34 CDC42EP5 CDH11 CDK2AP1 CDKN1A CDV3 CEBPB CEBPD CENPB CFH CFI CHCHD10 CHN1 CHST2 CLEC11A CLTB CMPK1 CNN1 COL18A1 COL1A1 COL1A2 COL3A1 COL4A1 COL4A2 COL5A1 COL5A2 COL6A3 COPRS CPE CRELD2 CTDNEP1 CTSF CTSZ CXCR4 CYGB CYTH3 DCN DDIT3 DDIT4 DDOST DECR1 DKK3 DNAJB1 DNAJC1 DNAJC15 DNAJC21 DUSP5 EBPL ECI1 ECM1 EGR1 EIF3B EIF4A1 ELAVL1 EMILIN1 ENG ENPEP EPB41L1 EPSTI1 ETS2 EVA1B FAM107B FAM114A1 FAM20C FAM50A FAM89B FARP1 FAT1 FBLN1 FBN1 FDX1 FHL3 FJX1 FN1 FOXC1 FXYD1 GADD45B GALNT1 GAS6 GBP1 GEM GGT5 GLRX5 GLS GMFG GNAI2 GNAS GNB1 GNB2 GPX3 GSPT1 H1-10 HDGF HEBP2 HES4 HEXIM1 HIC1 HNRNPAB HRAS HSPA1B HSPB1 HTRA1 ID4 IER5 IER5L IFI27 IFI35 IFI6 IFIT1 IFIT2 IFIT3 IFNGR2 IGFBP2 IGFBP4 IGFBP6 IGFBP7 IKBIP IL1R1 ISG15 ITGA1 ITGAV ITPRIPL2 JUN JUNB JUND KCMF1 KCNE4 KCNS3 KHDRBS1 KHDRBS3 KIRREL1 KRT10 KRTCAP2 LAMA4 LAMB1 LAMP1 LAP3 LAPTM4B LGI4 LINGO1 LITAF LMOD1 LURAP1L LYSMD2 MAF MAP2K2 MAP4K4 MAP7D1 MARCKS MARCKSL1 MATR3 MAZ MBD2 MCAM MDH1 METRN METTL15 MFAP4 MGP MICOS10 MIMS2 MLEC MMP11 MT1A MT1E MT1M MT1X MT2A MTHFD2 MXD4 MXI1 MXRA7 MXRA8 MYC MYH11 MYL12A MYOF NCK2 NDN NENF NES NET1 NHERF2 NPDC1 NPTN NPY NR2F6 NR4A1 NRARP NT5DC2 OAF ODC1 OLFML2A OLFML2B OLFML3 PCP4 PDCD2 PDCD7 PDK4 PEAK1 PGP PHC2 PIM3 PINK1 PKN1 PLAT PLCG2 PLEKHH3 PLEKHO1 PLN PLXDC1 PMEPA1 PNRC2 POLD4 PPP1R14B PPP1R15A PPP2CB PRSS23 PRXL2C PSMD1 PTEN PTMS PTOV1 PTPRA QKI RAC1 RAD23B RALBP1 RAMP1 RCN2 RCN3 RERG RGS1 RHOQ RNF187 RPL17 RPL31 RPL36A RPL41 RPS17 RRAS RRP36 RUNX1 SDF4 SEPTIN4 SLBP SLC12A2 SLCO3A1 SMIM3 SNCG SNX6 SOD3 SORBS2 SPARC SPATS2L SPON2 SPPL2A SRM SRSF9 SSBP4 SSTR2 STAT1 STUB1 SYNE2 TAF10 TBX2 TBX3 TCF4 TFPI TGFB1 TGFBI THBS1 THY1 TIMP1 TLE5 TM4SF1 TMEM165 TMEM248 TMEM259 TMOD3 TNFAIP6 TNS3 TOB2 TOMM40 TPGS1 TSC22D3 TSR3 TUSC1 TUSC3 TWIST1 TXNL4A TYMP U2AF1 UACA UBALD2 UBE2M UBE2R2 UBE2S URI1 VEGFB WFDC1 WIPI2 YBX1 YBX3 YPEL3 YWHAH ZBTB16 ZBTB7A ZFP36 ZMIZ1 ZNF331 ZNF358

Column: 12935_2025_3838_MOESM12_ESM.csv--gene
Genes (70): APOE ARHGAP42 BOLA2B BRI3 CAMK2N1 CD248 CD81 CDC42EP5 CDH11 CDK2AP1 CEBPB CFI CHCHD10 CHST2 COL1A1 COL1A2 COL4A1 CPE CTSZ CYGB DUSP5 ECI1 EMILIN1 EPSTI1 EVA1B FAM89B FBLN1 FJX1 FN1 GLRX5 GNAS H1-10 HEBP2 HES4 HIC1 HRAS IER5L IFI27 IGFBP2 IGFBP7 LYSMD2 MAP2K2 MARCKS MARCKSL1 MBD2 METRN MMP11 NR2F6 PGP PLCG2 PLEKHH3 PNRC2 PPP1R14B PRSS23 RAC1 RNF187 RPS17 RRP36 SMIM3 SPATS2L SRM TAF10 TNFAIP6 TPGS1 TSR3 TUSC1 TWIST1 UACA UBE2M VEGFB
